Paper: PMC11137995
Source: Rummagene, which extracts columns of genes from supplementary tables. Genes are given as human symbols even where the study used another organism, and not in the table's order.

Column: 13046_2024_3070_MOESM6_ESM.xlsx-Predicted_Sites-Table_S6_The_predicted_binding_sites_in_the_promoter_region_of_STAT1_gene
Genes (332): ICE2 ELL2 ELF2 TCF7L2 ERMAP TFAP4 GTF2IRD1 MSX1 CREB1 CDK9 IRF5 SAP30 FOXP2 MYBL2 IRF1 BTAF1 E2F7 LMO2 TEF HOXA1 CTNNB1 STAT5B ETV5 KDM1A BACH2 EPOP KLF6 CBX4 HSF1 THAP11 AR ASCL1 RB1 FLI1 USF1 GMEB1 NFYB MBD2 USF2 THRB RBL2 RAD21 PAX3 ELK3 ZFP42 GATA1 KLF13 SP8 SPI1 ETV7 SRC TCF7 TBXT SIX5 NR0B1 E2F4 IRF7 BARHL1 IKZF1 THAP1 SOX9 RFX1 RNF2 EZH2 JUN ARRB1 FOXP1 NPAT TF ELF1 POU5F1 DDX5 SMAD4 RBPJ ZNF740 MEF2A ERG BARX2 RAX NFIC BCL6 TBL1XR1 REST KLF15 JMJD6 TBR1 TBX3 XBP1 ZNF274 ENO1 ZBTB7B FOXM1 TBX21 BMI1 VDR STAT1 EGR2 SMARCA4 RUNX1 VSX1 CTBP2 PLAG1 FOXG1 RXRA CASP8AP2 JDP2 RCOR1 NANOG RXRG LBX2 PCGF2 ARID3A RAX2 NR1I3 ZSCAN16 NKX3-1 ATF3 ZNF148 OTX2 CIITA TAF3 CAMTA2 ISX SOX17 TFEB KMT2A MECP2 NOBOX LMNB1 SP3 PURA ZBTB33 MAZ MAFA CDK8 THRA MEIS3 NFE2L1 MRE11 ETV1 BRD3 FOXF2 ZNF143 HIF1A CREB3L2 YY1 PLAGL1 CLOCK GABPA PGR HDAC2 TBX5 GATA3 SMAD3 KDM5B E2F8 STAT2 TCF12 NHLH1 MXI1 FOXA2 ATF7 KLF1 GATA6 PAX7 ASCL2 GATA4 EGR1 FOXD1 RBCK1 SPZ1 SMC3 IL6 NCOR2 SREBF2 DEAF1 CNOT3 SETDB1 JUND SIN3A SP4 EOMES ZNF350 NFYC RARA KAT5 NR2C2 ELF4 ZBTB17 BHLHE40 ETS1 IRF9 GMEB2 IRF2 GTF2B MYB STAT3 TBX15 SMC1A TGIF1 GATA2 NR2F2 TRIM24 FOS CREM ZNF384 EWSR1 ZNF711 MAX PBX1 TAL1 KAT2B TAF1 KLF9 GTF3C2 COL11A2 CEBPE TFCP2 SREBF1 ZNF76 MYH11 SRF NOTCH1 ELK1 E2F3 STAG1 EP300 SNAI3 MED1 RFX5 ELK4 ATF2 E2F1 KLF5 PRAME EGR4 ATF5 CREBBP TRIM28 SUMO2 NFE2 MAFB SMAD1 FOXI1 FOSL1 SUZ12 BSX PIAS1 TP53 SP7 TEAD4 ETV2 ETV4 UBTF TGIF2LY ZNF219 NR3C1 LYL1 ESR1 BCOR TFAP2C ZNF263 KLF4 IRF8 SP2 TBP HCFC1 SUMO1 ATF1 GTF3A TBL1X PAX5 BRD4 ZNF280D CTCFL SP1 IRF3 CTCF RARG ZNF92 PML PHF8 SOX2 ORC1 HDAC6 PPARA CHD1 PPARGC1A POLR2A BRCA1 FOXK1 EZH1 GLI1 PBX3 IRF4 TCF4 GLI2 GTF2I CBFB BATF3 LHX2 HSF2 TP73 CDX2 NFYA MITF SMARCC2 VEZF1 HDAC1 NRF1 KLF16 HNF4A FOXA1 ZBTB7A WT1 BRD7 NKX6-1 TOP1 RUNX3 SHOX2 RELA CDK7 RFX2 CEBPB NR2C1 FOXC1 MYC TCF3 POU2F1 ZNF281 FOXO3 KLF11

Column: 13046_2024_3070_MOESM7_ESM.xlsx-ESI-MS-Unnamed_1
Genes (315): NAT10 HSPA2 PPP1CA RUVBL1 NUP62 FMR1 HDGFL2 SNRPA RAP1B NCBP2 NTPCR ZNF609 LIG3 SLC25A5 H3-7 RPS5 DDX41 RLF CCDC6 LMNB1 UBA52 MTA2 SNRNP40 NKRF NOB1 TBL3 SENP7 CHD1L SMARCA4 ERLIN2 LUC7L2 BAG4 SF3B1 ERH THRAP3 TRIM11 SMARCB1 RNPS1 RPL32 CEP170 GNAI1 SRRT ACTG2 TBX3 RRP9 KDM2A SLC17A7 PWP2 PUM1 NOP56 POGZ CCT7 MAP1B NSL1 C5orf24 KIF20A ZMYM3 PRPF8 HDAC1 CBX4 SRSF3 SLC3A2 CBX3 SCAI DDOST PARP1 PRDX4 TAF2 NOP2 TUFM IMP4 WDR36 CCAR1 TCP1 CCDC59 UTP11 PMF1 RACGAP1 RPS3A LMNB2 PSPC1 SRP14 AURKB RRP7A BANF1 CHAF1B AKAP8L CBX1 GTPBP4 XRCC6 ZMYM2 CMSS1 NOP53 ZNF106 TMPO NUCLEOLIN WIZ RPL34 RPL36A ICAM5 RPS27 CHD4 MPLKIP MRPL4 POU4F3 YBX3 BAG2 HIRA TOP2A SNRPE MAP7 RAB7A OTX1 DHRS7 SUPT16H SUV39H1 RAVER1 DSN1 HSPD1 WDR76 RPS3 RBM28 UBN2 SEC16A MFAP1 EIF4G1 CHAF1A SMU1 DSP RBM25 XRCC5 MCRIP2 GNL3 BUB3 UPF3B INTS10 LRIF1 KPNA4 PARP2 H1-0 AMMECR1L NOSIP SCAF11 SSRP1 PGRMC1 SKP1 RPL36 ENO1 SLC16A1 BAZ1A PPAN-P2RY11 PRR14 HOXA1 UTP18 EXOSC10 LMNA ASF1A RSF1 NOL7 H2AX CBX5 KPNB1 NSD2 NSRP1 CHAMP1 PABPC4 DHX30 SSBP1 YTHDF2 RRP1B ZC3H14 PHF14 SUMO3 LPIN3 CDCA5 ANAPC10 TMX1 CDC73 WDR12 SEC11A MACROH2A2 DNAJC9 SGO1 CHLSN PES1 JUN NARF RPL18 NOP58 RPN2 RPL15 PSIP1 PRPF19 WDR3 UBTF SMCHD1 TP53 BRIX1 RPL28 BCLAF1 TOP2B YWHAQ ADNP RPL6 SEC13 HP1BP3 BMS1 CABIN1 MAU2 HNRNPL H2BC26 AKAP8 ATP5F1A SEC61A1 RACK1 DNTTIP2 TCF20 MCRIP1 MUC5AC HOXC13 NUP153 ZC3HAV1 N4BP2 LEMD2 SRSF9 NOL6 BAZ1B SCNM1 TPX2 PCGF6 RPF2 C18orf21 AQR DAZAP1 EHMT1 BSG GTF2I H2AC25 PCBP2 SUV39H2 RAB15 GNL3L RFC1 LBR GPBP1 SLAIN2 ZNF428 DYNLL2 RBBP4 H1-10 KNOP1 DDX18 CCT8 NOL10 RPL8 NCOA5 RPS12 NIPBL RPL29 RPA1 RPL10 EEF2 NUMA1 PCBP1 EIF2S2 MSI1 LRRC47 NONO EBNA1BP2 MAP7D3 DLX1 SMARCA1 YBX1 MACROH2A1 SETDB1 UTP14A DNAJB2 HOXA5 MAMLD1 CDCA8 ZNF292 BOP1 DDX27 RBM4B UTP4 PGRMC2 NFX1 PDCD6IP MAGOH DOCK4 PPP2CA CCDC86 SPOUT1 RSL1D1 SF1 SSB PPIL2 RPL7A RITA1 CHRAC1 COIL HACD3 EMD RPS15A STT3A MTHFD2 SMARCA5 HNRNPC ZNF280C PUF60 RCOR1 PRRC2B ACTL6A STAU1 RPL7

Column: 13046_2024_3070_MOESM9_ESM.xlsx-Sheet1-Table_S9_The_data_used_in_the_Sankey_diagram
Genes (99): TRIM5 IFITM3 CASP1 IFIT1 TRIM47 TRIM22 SOCS7 IFITM2 IFITM1 CXCL1 TLR3 NT5C3A APOBEC3A IFI16 ZBP1 DDX60 OAS2 IFI6 OASL NLRC5 TRIM32 TRIM65 TRIM3 SOCS4 CXCL3 APOBEC3F BST2 TRIM59 TRIM45 PARP9 RNASEL IRF7 SERINC5 TRIM40 CXCL6 IRF2 TNFRSF14 TRIM28 MX2 IFIT3 OAS3 APOBEC3D RSAD2 TRIM33 SAMHD1 TRIM35 TRIM9 HERC5 IFI27 TRIM8 TRIM25 CXCL5 CXCL16 UNC93B1 MYD88 APOBEC3G DDX60L TRIM62 IFIH1 STAT2 TRIM15 ZNFX1 AIM2 AZI2 GBP3 DHX58 RTP4 ISG15 IRF1 IFITM10 CXCL2 ISG20 ADAR TRIM16 RIGI SOCS2 DTX3L IRF9 IFIT5 TRIM44 SOCS6 APOBEC3B MX1 GBP1 TRIM52 PML PLSCR1 MOV10 TRIM66 MLKL EIF2AK2 ZC3HAV1 APOBEC3C TRIM56 OAS1 IFI44L IFIT2 TBKBP1 NLRP1
